Paper: PMC13720915
Source: Rummagene, which extracts columns of genes from supplementary tables. Genes are given as human symbols even where the study used another organism, and not in the table's order.

Column: NIHMS2160105-supplement-1.pdf-3-Gene
Genes (10): STAT1, TRIM22, MX1, LY6E, ISG15, IFI6, IFI44L, MT2A, XAF1, UBE2L6
